Paper: PMC12728015
Gene lists read by software from the paper's tables and supplementary files (Rummagene). Names were converted to human gene symbols, whatever the organism studied; row order is not kept.

Column: fcimb-15-1727335.nxml-Table_1-CD_numbers
Genes (8): ACKR1, BSG, CD36, CD55, CR1, GYPC, ICAM4, SLC4A1
